Paper: PMC4517114
Source: Rummagene, which extracts columns of genes from supplementary tables. Genes are given as human symbols even where the study used another organism, and not in the table's order.

Column: viruses-07-02785.nxml--Protein_Name
Caption: of which are involved in the control of the same cell signaling pathways [25] (**Table 1**)  Known PDZ Domain containing targets of E6DLG1SCRIBMAGI1/2/3PSD95TIP2/GIPCNHERF1MUPP1PATJPTPH1/PTPN3PTPN13PDZRN3/LNX314-3-3PAR3SNX27ARHGEF12FRMPD2LRRC7
Genes (11): LRRC7, PATJ, DLG4, PTPN13, ARHGEF12, NHERF1, DLG1, SCRIB, SNX27, MPDZ, FRMPD2
